Paper: PMC4325706 (part 1 of 2)
Gene lists read by software from the paper's tables and supplementary files (Rummagene). Names were converted to human gene symbols, whatever the organism studied; row order is not kept.

Column: JVI.02828-14_zjv999090080sd1.xls-Bursa-Unnamed_4
Caption: Supplemental material
Genes (2264): AAAS, AACS, AARSD1, AASDHPPT, AATF, ABCA1, ABCA12, ABCA3, ABCB1, ABCB10, ABCC1, ABCC3, ABCC5, ABCF2, ABHD12, ABHD17C, ABI2, ABL1, ABLIM2, ACAT1, ACAT2, ACBD7, ACO1, ACOD1, ACOT13, ACP1, ACSBG2, ACSL1, ACSS1, ACTA1, ACTL6A, ACTN2, ACTR10, ACTR3B, ACTR6, ACVR2A, ADA, ADAM10, ADCK2, ADH5, ADIPOQ, ADIPOR2, ADK, ADM, ADORA2B, ADPRH, ADSL, ADSS1, AFAP1, AGA, AGGF1, AGR2, AGTRAP, AHCY, AHNAK2, AICDA, AIF1L, AIMP1, AKAP1, AKAP12, AKAP13, AKAP9, AKIRIN2, AKR1A1, AKR1B1, AKR1B10, AKR1D1, AKR7A2, AKT1, ALCAM, ALDH1A3, ALDH2, ALG11, ALG2, ALOX5, ALOX5AP, ALYREF, AMY2A, ANAPC1, ANAPC4, ANG, ANGPT1, ANGPT2, ANGPTL1, ANKRD10, ANKRD11, ANKRD17, ANKRD44, ANKRD6, ANKRD9, ANLN, ANO1, ANP32A, ANP32B, ANP32E, ANTXR2, ANTXRL, ANXA1, ANXA11, ANXA2, ANXA5, ANXA7, AOAH, AP1AR, AP1S3, AP2B1, AP3S2, APAF1, APBB1IP, APLP2, APOA1, APPL2, AQP1, ARAP2, ARF4, ARHGAP10, ARHGAP11A, ARHGAP12, ARHGAP15, ARHGAP19, ARHGAP24, ARHGAP6, ARHGAP8, ARHGDIB, ARHGEF6, ARID5B, ARIH1, ARL1, ARL4C, ARL5B, ARL6IP1, ARL9, ARRDC1, ARRDC2, ARRDC3, ARSB, ART1, ASAH1, ASAP2, ASF1A, ASMTL, ASPH, ASPM, ASS1, ATAD2, ATAD5, ATF3, ATG10, ATIC, ATL1, ATP10A, ATP12A, ATP1B1, ATP1B3, ATP23, ATP2A1, ATP2A3, ATP5MG, ATP6AP1, ATP6AP2, ATP6V0A1, ATP6V0B, ATP6V0C, ATP6V0D2, ATP6V1A, ATP6V1B2, ATP6V1C1, ATP6V1C2, ATP6V1E1, ATP6V1H, ATP8A1, ATR, ATRIP, ATXN10, ATXN7L1, AURKA, AVPR1B, B3GNT5, B3GNT7, B4GALT1, BACE2, BACH1, BACH2, BAG3, BAIAP2L1, BARD1, BASP1, BATF3, BAZ1B, BCAP29, BCAR1, BCAS3, BCL11A, BCL2, BCL2L14, BCL2L15, BCO1, BCOR, BDH1, BFAR, BHLHE23, BHLHE40, BIRC2, BIRC5, BIRC6, BIVM, BLM, BLNK, BLTP1, BLVRA, BMP2, BMP5, BMS1, BOD1, BOK, BORA, BPI, BPNT1, BRCA1, BRCA2, BRI3, BRIX1, BRMS1L, BSG, BST1, BTAF1, BTBD1, BTF3, BTK, BUB1, BUB1B, C11orf24, C15orf40, C19orf12, C1QA, C1QB, C1QC, C1S, C1orf116, C1orf174, C1orf21, C21orf91, C2CD5, C3, C3AR1, C6orf62, CA5B, CACNA1C, CADM1, CALCA, CALCOCO2, CALD1, CALHM6, CALR, CAMK2D, CAMP, CAPN1, CAPN3, CAPRIN1, CAPZA1, CARD11, CARD19, CARNMT1, CARS1, CASD1, CASP1, CASP2, CASP3, CASQ2, CAV2, CBLN4, CBR4, CBX3, CCAR1, CCDC134, CCDC15, CCDC167, CCDC32, CCDC59, CCDC6, CCDC80, CCL1, CCL19, CCL20, CCL4, CCL5, CCN1, CCN2, CCNA2, CCNB2, CCNB3, CCNC, CCND1, CCND3, CCNE2, CCNF, CCNI, CCPG1, CCR7, CCT4, CD163, CD164, CD200R1, CD274, CD38, CD3E, CD40, CD44, CD47, CD55, CD72, CD79B, CD80, CD81, CD83, CD86, CD8A, CD99, CDC20, CDC23, CDC25A, CDC42EP3, CDC42EP4, CDC42SE2, CDC45, CDC7, CDCA3, CDCA7L, CDCA8, CDH1, CDH11, CDH13, CDH17, CDH2, CDH5, CDK14, CDK19, CDKL2, CDKN2A, CDKN3, CDR2, CDT1, CEBPB, CEBPE, CEMIP2, CENPC, CENPE, CENPF, CENPH, CENPI, CENPK, CENPL, CENPM, CENPN, CENPP, CENPQ, CENPT, CENPU, CEP112, CEP192, CEP20, CEP55, CEP57, CEP76, CEP78, CEP95, CERT1, CETN2, CETN3, CFAP251, CFI, CGAS, CGNL1, CH25H, CHAC1, CHAF1A, CHCHD10, CHCHD4, CHD7, CHEK2, CHIA, CHMP4B, CHN2, CHORDC1, CHP1, CHPT1, CHRDL1, CHRDL2, CHSY1, CIAO2A, CIB1, CIP2A, CIRBP, CISH, CKAP2, CKAP4, CKAP5, CKB, CKLF, CKS1B, CKS2, CLBA1, CLCA1, CLCA2, CLDN1, CLDN3, CLDND1, CLIC4, CLIP2, CLMP, CLOCK, CLU, CMBL, CMIP, CMKLR1, CMKLR2, CMPK2, CMTM7, CMTR1, CNDP2, CNOT1, CNOT6, CNP, CNTRL, COL17A1, COL18A1, COL1A2, COL21A1, COL4A2, COL6A1, COL6A2, COL6A3, COL9A3, COMMD10, COMMD5, COMMD8, COPS2, COPS5, COQ6, COQ8A, COX5A, COX8A, COXFA4, CPA6, CPM, CPSF4, CPSF6, CR2, CREB3, CREG1, CREM, CRIM1, CRIP1, CRISP3, CRISPLD2, CRMP1, CROT, CRTAP, CRY1, CSE1L, CSF1R, CSF2RA, CSF2RB, CSF3, CSF3R, CSK, CSNK1G1, CSNK2B, CSRNP1, CSRP3, CST7, CSTA, CTLA4, CTNND1, CTPS1, CTSA, CTSB, CTSC, CTSD, CTSH, CTSL, CTSO, CTSS, CTTN, CUL3, CX3CL1, CXADR, CXCL12, CXCL13, CXCL14, CXCL6, CXCL8, CXCR4, CYB561A3, CYB5B, CYB5R3, CYFIP1, CYFIP2, CYP21A2, CYP46A1, CYTH1, CYTIP, CZIB, DACT1, DALRD3, DBF4, DCAF13, DCAF6, DCBLD1, DCBLD2, DCK, DCLK1, DCN, DCP2, DCPH1, DCPS, DDX21, DDX60, DEK, DENND2B, DENND5B, DENND6A, DEPDC1, DEPDC1B, DGCR8, DGKD, DHCR24, DHFR, DHODH, DHX33, DHX40, DHX58, DIAPH3, DIDO1, DIMT1, DIO2, DIO3, DKK3, DLC1, DLD, DLG1, DLGAP5, DLL1, DMBT1, DNA2, DNAJB4, DNAJC13, DNAJC18, DNAJC9, DNASE1L3, DNLZ, DNMT1, DNMT3A, DOCK2, DOCK8, DOK3, DPAGT1, DPEP2, DPH1, DPH7, DPM1, DPM2, DPP4, DPY19L4, DPYSL2, DPYSL3, DPYSL4, DRAM1, DRG1, DSCAM, DSCC1, DSE, DSN1, DST, DTD2, DTL, DTWD1, DTX2, DTX3, DTX3L, DTYMK, DUS4L, DUSP1, DUSP10, DUSP12, DUSP16, DUSP5, DUSP6, DUSP7, DUT, DYNLL2, E2F1, E2F4, E2F5, E2F7, E2F8, EAF2, EBAG9, EBF1, EBNA1BP2, ECHDC3, ECT2, EDARADD, EDC3, EDEM1, EDEM2, EDNRA, EDNRB, EED, EEF1A1, EEF1B2, EEPD1, EFEMP1, EFHD1, EFTUD2, EGLN1, EGR1, EHBP1, EHD3, EHD4, EHMT1, EIF1B, EIF2AK2, EIF2AK4, EIF2B3, EIF2S3, EIF3F, EIF3H, EIF3L, EIF3M, EIF4E3, ELF3, ELL, ELMO1, ELOA, ELOVL1, ELOVL6, EMB, EME1, EMG1, EMP1, ENAH, ENO2, ENPP2, ENPP3, ENY2, EPAS1, EPB41L3, EPB41L4B, EPCAM, EPHA3, EPHB3, EPHX4, EPN2, EPS15, EPS8, EPS8L2, EPSTI1, ERAP1, ERCC4, ERCC6, ERH, ERMARD, ERMP1, ERO1A, ERO1B, ESCO2, ESRP2, ETAA1, ETS1, ETV4, ETV6, ETV7, EVI2A, EVL, EXOC3, EXOC3L1, EXOC6, EXOSC2, EXOSC3, EXT1, EZH2, EZR, F10, F13A1, F2RL1, F2RL2, F3, FAAP24, FABP3, FABP5, FABP7, FAM114A2, FAM162A, FAM20A, FAM20B, FAM20C, FAM241A, FAM3B, FAM3D, FAM53A, FAM76B, FANCA, FANCB, FANCC, FANCL, FARSB, FAS, FBLN1, FBXO39, FBXO7, FBXO9, FCER1G, FCGBP, FDFT1, FDPS, FEN1, FERMT1, FERMT2, FGD3, FGD4, FGF7, FGFBP1, FGFR1OP2, FGFR2, FGFR3, FGG, FHOD1, FIGNL1, FIRRM, FKBP1A, FKBP3, FKBP5, FKBP9, FLCN, FLI1, FLNB, FLT4, FMN1, FMR1, FN1, FNBP1L, FNDC3A, FOXF2, FOXG1, FOXO1, FOXO3, FOXP2, FRG1, FRMD4B, FRY, FRYL, FUBP1, FUNDC1, FUT8, FYB1, FZD1, G0S2, G2E3, G6PC2, GABPB2, GABRA5, GADD45B, GADD45G, GAK, GAL3ST2, GALNS, GALNT17, GAR1, GARNL3, GASK1B, GATA3, GATD1, GBP6, GCAT, GCH1, GCLC, GCSH, GDA, GDI2, GDPD2, GDPD4, GEM, GFRA1, GGA2, GGCT, GGT1, GGT5, GIMAP1, GIMAP7, GINM1, GINS1, GIT2, GJA1, GJB6, GLCCI1, GLE1, GLIPR1, GLIPR2, GLRX, GLRX2, GLUL, GMNN, GMPR, GMPS, GNA11, GNA12, GNG11, GNG12, GNG4, GNPAT, GNPDA1, GNPTAB, GNS, GOT1, GPATCH11, GPC1, GPR137B, GPR160, GPR171, GPR174, GPR18, GPR183, GPR35, GPSM2, GPT2, GPX8, GRAMD1B, GRAP, GRB2, GREM1, GRK3, GSDMA, GSN, GSR, GSTA1, GSTT1, GTF3C6, GTSE1, GTSF1, GULP1, GUSB, GZMA, H1-2, H2AC20, H2AZ1, HABP4, HACD3, HACD4, HAS2, HASPIN, HAT1, HAUS1, HAUS2, HAUS3, HAVCR1, HBEGF, HCCS, HDAC2, HDAC4, HDAC9, HDGF, HDIP1, HDLBP, HEBP1, HELLS, HEMK2, HEPH, HERC5, HERPUD2, HHIPL1, HIBCH, HIF1A, HIPK2, HIPK3, HIVEP2, HMCES, HMG20A, HMGB1, HMGB2, HMGCR, HMGN1, HMGN2, HMGN5, HMMR, HMOX1, HNRNPA0, HNRNPA2B1, HNRNPA3, HNRNPAB, HNRNPD, HNRNPH3, HNRNPM, HP1BP3, HPCAL1, HPGD, HPSE, HPX, HRAS, HS1BP3, HS3ST1, HS6ST1, HSCB, HSP90AB1, HSP90B1, HSPA12A, HSPA14, HSPA2, HSPA5, HSPB1, HTR7, HTRA3, HVCN1, IARS1, ID1, ID4, IDH1, IDI1, IFFO2, IFI35, IFIH1, IFIT5, IFITM1, IFITM3, IFITM5, IFNAR1, IFNAR2, IFNB1, IFNG, IFNGR2, IFNL3, IFRD1, IFT52, IGF1R, IGF2BP2, IGLL1, IGSF6, IKBIP, IKZF1, IKZF3, IL10RA, IL10RB, IL13RA1, IL13RA2, IL15, IL16, IL17REL, IL18, IL18R1, IL1B, IL1R1, IL1R2, IL1RAP, IL20RA, IL22, IL22RA1, IL22RA2, IL33R, IL4I1, IL6, IL7R, ILKAP, IMPA1, IMPDH2, INCENP, ING2, INPP4A, INPP5A, INTS11, IP6K2, IP6K3, IPO11, IPO5, IQGAP2, IRAG2, IRF1, IRF2, IRF2BP2, IRF2BPL, IRF4, IRF6, IRF7, IRF8, ISLR, ITGAV, ITGB1, ITGB3, ITGB3BP, ITGB5, ITM2B, ITPA, ITPK1, ITSN1, ITSN2, JAK2, JAM2, JCHAIN, JPH1, JPH3, JPT1, JUN, KALRN, KAT2A, KAT2B, KATNA1, KCNA2, KCNJ16, KCNJ2, KCNJ5, KCNK1, KCNK5, KCNMB1, KCNT2, KDM3A, KDM8, KHDRBS1, KIAA0319L, KIAA0753, KIAA0930, KIAA1549, KIF11, KIF14, KIF15, KIF18A, KIF20A, KIF20B, KIF23, KIF2C, KIF4A, KIF9, KIFC1, KLC1, KLF10, KLF12, KLF13, KLF15, KLF5, KLF6, KLHL14, KLHL18, KLHL6, KMT2E, KMT5A, KNL1, KNSTRN, KNTC1, KPNA2, KPNB1, KRT19, LAMB3, LAMP1, LAP3, LAPTM4A, LARP4B, LARP7, LARS1, LBR, LCAT, LCP2, LDHA, LEAP2, LEMD2, LEPROT, LGALS1, LGALS3, LGMN, LGTN, LHFPL5, LHFPL6, LIFR, LIG4, LIMA1, LIMD1, LIMD2, LIN9, LIPA, LIPG, LIPI, LITAF, LMAN1, LMBR1, LMNB1, LMO2, LMO4, LMO7, LOX, LOXL1, LPAR6, LPCAT2, LRBA, LRPPRC, LRRC15, LRRC17, LRRC28, LRRC32, LRRC39, LRRC40, LRRC8A, LRRC8B, LRRC8C, LRRC8D, LSM11, LSM3, LSM6, LSM7, LSM8, LSS, LURAP1L, LY6E, LY75, LY86, LY96, LYG2, LYPLAL1, MAD2L1, MAFF, MAOA, MAP1LC3A, MAP2, MAP3K8, MAP4K4, MARCKS, MARCO, MARK1, MAST2, MAST3, MATR3, MBD3, MBNL2, MCF2L, MCFD2, MCL1, MCM2, MCM3, MCM5, MCM6, MCM9, MCMBP, MCPH1, MDK, MECR, MED27, MED31, MEF2C, MEFV, MELK, MEMO1, MERTK, METAP1, METAP2, METRNL, METTL16, METTL23, METTL24, METTL9, MFSD11, MFSD12, MGAT3, MGLL, MGME1, MGMT, MGP, MGST1, MIB2, MICALL1, MID1, MIF, MINDY3, MIS12, MIS18BP1, MITD1, MITF, MKI67, MKKS, MKLN1, MLLT6, MMAB, MME, MMP1, MMP13, MMP2, MMP3, MMP7, MMP9, MMS19, MND1, MORF4L1, MOV10, MPC1, MPL, MPZL2, MRAS, MRE11, MRPL17, MRPL2, MRPL32, MRPL35, MRPL37, MRPL39, MRPL40, MRPL48, MRPL57, MRPS10, MRPS18C, MRPS21, MRPS22, MRPS27, MRPS30, MRPS31, MRPS34, MRPS5, MRPS6, MRPS9, MRTO4, MS4A15, MSH2, MSH6, MSMO1, MSRB3, MST1, MST1R, MSX2, MT2A, MT3, MTAP, MTF2, MTFR2, MTHFD1, MTMR1, MTMR12, MTR, MTREX, MTSS1, MUC13, MUC16, MUTYH, MVB12B, MX1, MXD1, MXD4, MXI1, MXRA5, MXRA8, MYBL1, MYBL2, MYBPC1, MYCBP, MYCT1, MYD88, MYH2, MYL1, MYL4, MYLK, MYO1B, MYO1C, MYO1F, MYO1G, MYO9A, MYOD1, MYOF, MYOM2, MYOT, MYOZ2, MZT1, N4BP2, NAA16, NAA35, NAA50, NAAA, NACA, NACC2, NAE1, NAGA, NAMPT, NANP, NAP1L4, NAPEPLD, NARF, NASP, NAT2, NAV3, NBN, NCAPD2, NCAPD3, NCAPG, NCAPG2, NCBP1, NCF2, NCOA2, NCOA7, NCOR2, NDC1, NDC80, NDE1, NDFIP1, NDFIP2, NDNF, NDRG1, NDUFA10, NDUFA11, NDUFA6, NDUFA7, NDUFAF4, NDUFAF6, NDUFB2, NDUFV2, NEB, NEIL1, NEK2, NEK6, NELFA, NELFCD, NET1, NEURL1, NEUROD6, NEXN, NF1, NFAM1, NFATC3, NFE2L2, NFIA, NFIB, NFIL3, NFKBIA, NFKBIE, NFKBIZ, NFRKB, NHERF1, NHP2, NIBAN1, NIBAN2, NID2, NINJ1, NIP7, NIPSNAP2, NKTR, NLK, NMI, NMRAL1, NOB1, NOCT, NOD1, NOL11, NOL8, NONO, NOP58, NOS2, NOX1, NPC1, NPC2, NPL, NPM1, NPM3, NQO1, NR1D2, NR1H3, NR2F2, NR3C1, NR4A2, NR4A3, NREP, NRG1, NRG4, NRP1, NRP2, NSDHL, NSMAF, NSMCE1, NSUN2, NT5C3A, NT5C3B, NT5DC1, NTAQ1, NUAK1, NUCKS1, NUDCD1, NUDT1, NUDT16L1, NUF2, NUFIP2, NUGGC, NUMB, NUP155, NUP205, NUP210, NUP35, NUP37, NUP42, NUP43, NUP58, NUP62, NUP85, NUP93, NUSAP1, NUTF2, NXT2, OARD1, OASL, ODF2, ODR4, OGFR, OIP5, OLFML1, OLFML2B, OLFML3, ORAI1, ORC1, ORC2, ORC4, ORC6, ORMDL1, ORMDL3, OSBPL3, OSBPL5, OSGIN1, OSMR, OSTM1, OTUD4, OXCT1, P2RX5, P2RX7, P2RY1, P2RY10, P4HA1, PA2G4, PABIR1, PABIR2, PACS2, PAG1, PAICS, PALD1, PANX1, PARK7, PARL, PARN, PARP1, PARP12, PARP14, PARP9, PARVB, PARVG, PAX3, PAXIP1, PBK, PBRM1, PBX3, PCDH19, PCDHGA2, PCID2, PCM1, PCNA, PCSK2, PCYOX1, PDCD1, PDCD1LG2, PDE3B, PDE4B, PDE6D, PDGFA, PDGFD, PDGFRA, PDGFRB, PDHA1, PDIA3, PDK3, PDK4, PDLIM5, PDP2, PDXK, PEBP1, PECAM1, PELI1, PELO, PER2, PEX10, PFDN4, PFKFB2, PFKFB4, PFKM, PFKP, PGS1, PHACTR2, PHAX, PHB1, PHF11, PHF2, PHF21A, PHF5A, PHLDA2, PHLPP1, PI16, PI3, PID1, PIK3AP1, PIK3CA, PIK3CD, PIK3CG, PIM3, PIN4, PIP5K1B, PITX2, PKD2, PKIG, PLA2G15, PLA2G4A, PLA2G5, PLA2G6, PLA2R1, PLAC8, PLAU, PLCG2, PLCL2, PLD4, PLEKHA2, PLEKHA5, PLET1, PLIN2, PLK1, PLK2, PLK4, PLOD1, PLOD2, PLPP1, PLPP3, PLSCR1, PLXNA1, PM20D2, PML, PMP22, PMS1, PMS2, PNPLA2, POC1A, POC1B, POC5, PODXL, POFUT3, POLD3, POLE2, POLE3, POLG2, POLL, POLR2L, POLR3E, POP4, POP5, POPDC1, POSTN, POU2AF1, POU2F1, PPA1, PPAT, PPDPF, PPIC, PPIF, PPIH, PPIP5K2, PPL, PPM1J, PPP1R27, PPP1R9B, PPP6R2, PPT1, PPWD1, PRAM1, PRC1, PRCP, PRDM1, PRDX6, PRELP, PREP, PRICKLE1, PRKAG2, PRKCB, PRKCD, PRKD3, PRNP, PROK2, PROM1, PROS1, PRPSAP2, PRR11, PRR5, PRRX1, PSAP, PSCA, PSD3, PSIP1, PSMD10, PSMD9, PSME3, PSTPIP2, PTAFR, PTBP3, PTCD3, PTCHD3, PTER, PTGER4, PTGES, PTGES2, PTGFRN, PTGS2, PTMS, PTP4A3, PTPN12, PTPN13, PTPN3, PTPN7, PTPN9, PTTG1, PTX3, PXK, PXMP4, PXN, QKI, QTMAN, R3HCC1, R3HDM1, RAB1A, RAB20, RAB39B, RAB40B, RAB8A, RABGAP1L, RABGGTB, RAC1, RAC2, RACGAP1, RACK1, RAD1, RAD21, RAD51, RAD54B, RAD54L, RAD9A, RAG2, RALGDS, RALGPS2, RAMAC, RAN, RANBP1, RAP1GDS1, RAPGEF5, RAPGEF6, RARB, RARS1, RASA3, RASAL1, RASD1, RASGEF1A, RASGEF1B, RASGRP3, RB1CC1, RBBP4, RBBP7, RBL1, RBM15, RBM24, RBM38, RBM43, RBM47, RBMS1, RBMX, RCBTB1, RCL1, RCOR3, RDH14, RECQL, RETSAT, RFC1, RFC2, RFC3, RFC4, RFFL, RFTN1, RFTN2, RFX7, RGCC, RGS1, RGS18, RGS2, RGS20, RGS4, RHOB, RHOC, RHOF, RHOJ, RHOQ, RHOU, RIF1, RIMS1, RIN2, RIN3, RIOK2, RIPK1, RIPK2, RLBP1, RMDN1, RMI1, RMI2, RNASEH2B, RNASET2, RND3, RNF19B, RNF213, RNF32, RNH1, RNLS, RNPS1, ROS1, RPA1, RPA2, RPF2, RPL10A, RPL12, RPL13, RPL14, RPL15, RPL17, RPL21, RPL22, RPL22L1, RPL23, RPL24, RPL27A, RPL29, RPL30, RPL35A, RPL36, RPL4, RPL7A, RPLP0, RPLP1, RPLP2, RPS12, RPS14, RPS15, RPS17, RPS2, RPS25, RPS27L, RPS28, RPS3, RPS6KA1, RPS6KA6, RPS6KL1, RPS7, RPS8, RPSA, RRAGB, RRAGC, RRAGD, RREB1, RRM1, RRM2, RSAD2, RSU1, RTN4IP1, RUFY1, RUVBL1, RWDD1, RWDD4, S100A11, S100A6, S100A9, SACK1D, SAMD11, SAMD4A, SAMHD1, SAP30, SARAF, SASH1, SASH3, SAT1, SAXO6, SBNO1, SBNO2, SCAF11, SCARF1, SCCPDH, SCG2, SCG5, SCIN, SCNN1A, SCPEP1, SDC1, SDC2, SDC4, SDCBP, SDHB, SDHD, SEC14L1, SEC22A, SEC24D, SEC61B, SELE, SELENBP1, SELENOP, SELP, SEMA3F, SEMA6D, SEMA7A, SEPHS1, SEPTIN10, SEPTIN2, SEPTIN5, SERF2, SERHL2, SERINC3, SERINC5, SERPINB2, SERPINE2, SERPINF1, SERPING1, SERPINH1, SESTD1, SET, SFPQ, SFRP1, SFRP2, SFTPA2, SFXN3, SGK1, SGMS1, SGO1, SGSH, SH2B3, SH2D1B, SH2D4A, SH3KBP1, SHCBP1, SHISA5, SIAH2, SIK2, SIKE1, SIN3B, SINHCAF, SIX4, SKA3, SKIC8, SLA, SLC16A3, SLC1A6, SLC23A1, SLC25A16, SLC25A17, SLC25A29, SLC25A32, SLC25A39, SLC25A5, SLC2A1, SLC2A3, SLC2A6, SLC2A9, SLC31A1, SLC31A2, SLC38A2, SLC39A11, SLC39A8, SLC41A1, SLC46A2, SLC49A3, SLC4A7, SLC5A1, SLC60A1, SLC66A1, SLC68A1, SLC6A6, SLC71A1, SLC7A3, SLC9A5, SLCO4A1, SLCO4C1, SLF1, SLITRK2, SLX4, SMAD6, SMAP1, SMARCA1, SMARCA5, SMARCAD1, SMARCAL1, SMARCE1, SMC2, SMC3, SMC4, SMCHD1, SMIM14, SMIM19, SMIM8, SMN1, SMS, SNAP91, SNAPC5, SNCAIP, SNRNP40, SNRPA1, SNRPB, SNRPD3, SNRPE, SNTB1, SNU13, SNX10, SNX18, SNX33, SNX7, SOCS1, SOCS3, SOCS5, SOD3, SON, SOWAHC, SOX17, SOX18, SOX7, SOX9, SP3, SP4, SPAM1, SPARC, SPDL1, SPHK1, SPINT1, SPNS3, SPON2, SPP1, SPRED1, SPTBN1, SPTBN5, SPTSSB, SQLE, SQSTM1, SRBD1, SREK1IP1, SRGAP1, SRGAP2, SRGN, SRL, SRM, SRPK1, SRPRB, SRRM1, SRSF10, SRSF3, SRSF7, SSB, SSBP1, SSBP3, SSRP1, ST14, ST3GAL5, ST3GAL6, ST8SIA4, STAG2, STAMBPL1, STARD13, STARD3NL, STARD4, STAT1, STAT3, STAT5B, STEAP3, STEAP4, STING1, STK10, STK17A, STMN1, STOM, STOML1, STRADA, STRBP, STT3B, STX7, STYK1, SUB1, SUCLG1, SULF1, SULT1E1, SUMO3, SUPV3L1, SUSD1, SUZ12, SVIL, SYCP3, SYK, SYNE2, SYNGR3, SYT11, TAAR1, TACC1, TAF2, TAF8, TAGAP, TAMM41, TANC1, TANGO2, TAP1, TAP2, TAPBP, TASL, TASP1, TAX1BP1, TAX1BP3, TBC1D1, TBC1D9B, TBL1X, TC2N, TCEA1, TCEA2, TCF12, TCF21, TCIM, TCIRG1, TCOF1, TCP1, TEAD4, TEC, TECPR2, TEDC1, TENT5A, TENT5C, TERF1, TF, TFAM, TFDP1, TFDP2, TFPI, TFPI2, TGFB2, TGFBI, TGM2, TGM4, TGOLN2, THAP5, THBS1, THEMIS2, THRB, THUMPD2, THYN1, TIAL1, TICRR, TIGAR, TIMCC, TIMD4, TIMM21, TIMP2, TIMP3, TIMP4, TIPARP, TIPE1, TJP2, TK1, TK2, TKFC, TLK1, TLL2, TLR1, TLR2, TLR3, TLR4, TLR7, TM4SF19, TM7SF3, TMA16, TMA7, TMBIM1, TMBIM4, TMC6, TMEM100, TMEM119, TMEM120B, TMEM131, TMEM138, TMEM175, TMEM177, TMEM184B, TMEM229B, TMEM258, TMEM263, TMEM268, TMEM37, TMEM43, TMEM50B, TMEM52, TMEM59, TMEM61, TMEM64, TMEM97, TMPO, TMT1A, TMX3, TNFAIP2, TNFAIP3, TNFAIP6, TNFRSF11B, TNFRSF1A, TNFRSF1B, TNFRSF21, TNFRSF4, TNFRSF6B, TNFSF10, TNFSF13B, TNFSF15, TNIP1, TNIP2, TNIP3, TNNI1, TNNI2, TNNT3, TNS1, TNXB, TOM1L1, TOMM5, TOP2A, TOR1B, TOR4A, TP53BP1, TPD52, TPH1, TPM1, TPM3, TPST1, TPST2, TPX2, TRA, TRA2B, TRAF3, TRAF3IP2, TRAF3IP3, TRAF5, TRAFD1, TRAIP, TRAP1, TRAPPC13, TRIM14, TRIM25, TRIM39, TRIM59, TRIO, TRPA1, TRPV2, TRRAP, TSPAN1, TSPAN13, TSPAN6, TSPAN8, TSPO, TSSC4, TTC17, TTC27, TTC3, TTC32, TTF2, TTK, TTLL5, TTLL9, TTN, TUBA1C, TUBB, TUBB6, TUBD1, TUT4, TWIST1, TXNDC5, TXNL4A, TXNRD2, TXNRD3, TYMS, U2AF1, UBE2T, UBE2V1, UBE3C, UCHL5, UFD1, UFM1, UGCG, UGT2A1, UGT8, UHRF1, UNC5C, UNG, UPP1, UQCR11, USP1, USP15, USP18, USP25, USP7, UTP18, UVRAG, UXS1, VAPA, VASH1, VCAM1, VCAN, VCL, VDAC1, VDAC3, VGLL4, VILL, VIM, VLDLR, VMP1, VNN2, VPREB3, VPS13A, VPS29, VPS33B, VPS35L, VRK1, VTN, WASL, WDFY1, WDFY2, WDFY4, WDR12, WDR36, WDR45B, WDR75, WDR76, WDR77, WDR86, WEE1, WFDC1, WLS, WSB2, WWC3, XPA, XPO4, XPR1, XRCC2, XRCC3, XRCC5, XRCC6, YAP1, YBX1, YRDC, YWHAH, ZBTB1, ZBTB10, ZBTB2, ZBTB20, ZBTB38, ZC3H12A, ZC3H13, ZC3H7A, ZC3H7B, ZC3HAV1, ZCCHC24, ZCCHC7, ZDHHC14, ZDHHC20, ZEB2, ZHX1, ZIK1, ZMYND19, ZMYND8, ZNF292, ZNF593, ZNFX1, ZNRF2, ZP3, ZRANB2, ZUP1

Column: JVI.02828-14_zjv999090080sd1.xls-Spleen-Unnamed_5
Caption: Supplemental material
Genes (935): ABCA3, ABCB1, ABCB10, ABCC8, ABCC9, ABHD12, ABLIM3, ACAP2, ACOD1, ACSBG2, ADAMTS7, ADAP2, ADAR, ADM, ADSL, ADSS2, AGA, AKAP12, AKAP9, AKR1B10, AKR1D1, ALDH2, ALG2, ALOX5, ALOX5AP, AMIGO2, AMMECR1, AMN1, AMY1A, ANG, ANGPT1, ANGPT2, ANK2, ANKH, ANKRD17, ANKRD9, ANLN, ANP32E, ANTXR2, ANXA2, AOAH, AP3D1, AP3S2, APAF1, APLP2, AQP3, ARB2A, ARF4, ARHGAP12, ARHGAP24, ARHGAP6, ARHGEF18, ARHGEF9, ARIH2, ARL6IP1, ARRDC3, ART1, ASPG, ASS1, ATF3, ATIC, ATP10A, ATP1B4, ATP6V0D2, ATP6V1A, ATP6V1C2, ATP6V1E1, ATP6V1G3, ATP7A, ATP8A1, B3GNT5, BACH1, BATF3, BBX, BCAP29, BCAS1, BCHE, BCL11A, BCL2A1, BCL2L14, BCL6, BCO1, BFAR, BHLHA15, BID, BIRC2, BLOC1S5, BLTP1, BLVRA, BMERB1, BMP7, BPI, BPNT1, BRD1, BST1, BTG2, C11orf24, C19orf12, C1QA, C1QC, C1QTNF2, C1S, C1orf116, C3, C3orf52, C6orf62, CA2, CA8, CACNA1C, CADM1, CADM3, CALCOCO2, CALHM6, CALR, CAMK2D, CAMKK2, CAMP, CAP1, CAPN2, CARHSP1, CARS1, CASP1, CAT, CAV2, CCBE1, CCDC134, CCDC146, CCDC167, CCDC85A, CCL1, CCL16, CCL19, CCL20, CCL5, CCN1, CCNJ, CCR6, CD163, CD1D, CD200R1, CD274, CD36, CD38, CD40, CD44, CD7, CD79B, CD86, CD9, CDC26, CDH11, CDK14, CDK19, CDK2AP1, CEBPB, CEBPE, CELF2, CENPH, CERT1, CETN3, CFH, CGAS, CH25H, CHD9, CHMP1B, CHMP2A, CHST15, CIB1, CITED4, CKB, CLCN7, CLDN5, CLEC17A, CLEC3B, CLIC2, CMBL, CMPK2, CMTR1, CNMD, CNOT6, CNP, COL12A1, COL14A1, COL21A1, COL24A1, COL8A1, COL9A3, COLEC10, COLEC12, COX16, CPEB4, CPT1A, CPXM2, CREB3, CREM, CRISPLD1, CRLF2, CRTAM, CRYL1, CSF2RA, CSF2RB, CSF3R, CSK, CSNK1E, CSRNP1, CTNNA2, CTNNAL1, CTSB, CTSC, CTSD, CTSO, CTSS, CX3CL1, CXADR, CXCL12, CXCL13, CXCR4, CYBC1, CYP2D6, CYP2R1, CYSLTR2, CYTH1, DAB1, DACH1, DALRD3, DCBLD1, DCLK1, DDT, DDX60, DEDD, DENND1B, DENND2A, DEPTOR, DHFR, DHRS3, DHX58, DIO2, DIO3, DMBT1, DMD, DNAAF9, DNAJB11, DNAJC13, DNASE1L3, DOK3, DPEP2, DPY19L4, DRAM1, DSTN, DTX3, DTX3L, DUS2, DUSP1, DUSP5, DUT, DYRK2, E2F8, E4F1, EAF2, EBF1, ECHDC3, EDNRB, EFNB2, EGFL7, EGR1, EHBP1, EHD4, EIF2AK1, EIF2AK2, ELL, ELMO3, ELOA, EMB, ENDOV, ENPP2, ENPP3, ENTPD8, EOGT, EPAS1, EPB41L4B, EPC1, EPSTI1, ERAP1, ERMP1, ESD, ETNK1, ETS1, ETV1, ETV6, ETV7, EXOG, F10, F13A1, F3, FABP3, FABP5, FABP7, FAIM2, FAM162A, FAM167A, FAM168B, FAM89A, FANCA, FANCL, FBH1, FBLN5, FBP1, FBXL7, FCER1G, FERMT1, FGFR1, FGFR2, FGL2, FHL2, FIBIN, FICD, FIP1L1, FLNB, FLT3, FMR1, FN1, FNIP1, FOXG1, FSHR, FST, FSTL1, FZD4, FZD8, GADD45B, GADD45G, GAK, GBP6, GCH1, GCSH, GDA, GDPD4, GGA2, GGH, GID8, GIMAP1, GIT2, GLIPR1, GMFB, GMNN, GNA13, GNB4, GNG10, GNS, GPD1, GPR137B, GPR18, GPR183, GPR35, GPX3, GPX4, GRAP2, GRB10, GSDMA, GSTA1, GSTA4, GSTO1, GSTT1, GUCY1A1, GULP1, GZMA, GZMM, H2AZ2, HABP4, HACD4, HAVCR1, HAVCR2, HBB, HBE1, HBM, HDAC9, HEBP1, HERC5, HLF, HMGCR, HMGN3, HMOX1, HMOX2, HOMER3, HPGD, HPS5, HPX, HRAS, HS3ST1, HSDL2, HSP90B1, HSPA2, HSPA5, HTR7, HVCN1, ICOSLG, ID2, IFFO2, IFI35, IFIH1, IFIT5, IFITM5, IFNAR2, IFNB1, IFNG, IFNL3, IGF2BP3, IGLL1, IL10RA, IL10RB, IL13RA2, IL17RA, IL17REL, IL18, IL18R1, IL1B, IL1R2, IL1RAP, IL20RA, IL21R, IL22RA2, IL2RB, IL4I1, IL6, IQGAP2, IRF1, IRF2, IRF2BP2, IRF4, IRF7, IRF8, ISLR, ITM2C, ITPK1, ITSN1, JAK1, JAK2, JCAD, JUN, KAT2A, KBTBD8, KCNC1, KCNJ2, KCNMA1, KCNMB1, KCNMB2, KIAA1143, KIF5C, KLC1, KRT19, LAMP1, LAMP2, LAMP3, LAP3, LARP4B, LCAT, LDB2, LECT2, LGALS1, LGALS2, LGALS3, LGMN, LHFPL6, LIPA, LIPG, LIPI, LITAF, LPAR6, LPIN2, LRATD2, LRFN5, LRRC39, LRRC51, LSP1, LUM, LY6E, LY75, LY96, LYG2, LYZ, MADCAM1, MADD, MAN2A1, MAP3K1, MAP3K14, MAPK1, MARCKS, MARCKSL1, MATN2, MBNL3, MCFD2, MCL1, MDK, ME1, MECR, MFSD11, MGAT5, MGST2, MICALL1, MIMS2, MINDY3, MITD1, MKLN1, MLLT1, MMP1, MMP13, MMP2, MMP7, MMP9, MND1, MORC3, MOV10, MPEG1, MPZL1, MPZL2, MSN, MSRA, MST1, MT2A, MTPN, MTR, MX1, MXD1, MXI1, MXRA8, MYD88, MYH11, MYL4, MYO10, MYO1G, MZB1, NAA50, NACA, NACC2, NADK, NAMPT, NANP, NARF, NBN, NCAM1, NCF2, NCF4, NCOA7, NDNF, NEFH, NEK6, NEK7, NELL2, NET1, NEURL1, NFIB, NFIL3, NIF3L1, NINJ1, NKTR, NMI, NMU, NOAZFP, NOD1, NOS2, NOTCH2, NPM3, NPNT, NR4A2, NR4A3, NREP, NRXN1, NT5C3B, NTRK2, NUB1, NUGGC, OASL, OGFR, OGN, OIP5, OLFM1, OLFML1, OLFML2B, ONECUT3, ORC1, OSGIN1, OSTM1, OTUD4, OXCT1, P2RX1, P2RX5, P2RX7, P2RY13, P2RY8, P4HA2, PAK3, PALD1, PALLD, PAMR1, PARP12, PARP14, PARP9, PARVB, PASK, PCBD2, PCBP3, PCDH10, PCID2, PCSK2, PCYOX1, PDCD1, PDCD4, PDE4B, PDGFRL, PDXK, PEBP1, PFKFB3, PFKP, PGAP1, PGGT1B, PGM5, PGS1, PHF11, PHF2, PHLDA2, PI3, PIGA, PIK3CG, PIM1, PIM3, PLA2G4A, PLA2G5, PLA2G6, PLA2R1, PLCXD2, PLEK, PLK1, PLK3, PLOD1, PLPP1, PLPP2, PLSCR1, PMEPA1, PML, POLR2B, POP5, POU2AF1, PPFIBP1, PPM1J, PPP3CA, PPT1, PRAM1, PRKCB, PRKCH, PRKD3, PROKR2, PRR14L, PRSS23, PSAP, PSCA, PSTPIP2, PTAFR, PTDSS1, PTER, PTN, PTP4A1, PTPN5, PTPRC, PTPRZ1, PTTG1, PTX3, PURG, PXDN, PXK, PYGB, QTGAL, RAB20, RALGDS, RALGPS2, RAMP2, RARRES2, RASD1, RASGEF1A, RBM24, RBM43, RBMS1, RCAN2, RCN1, RDH10, RDH14, RDX, RERGL, REXO1, RFC2, RFC5, RGS1, RGS18, RGS5, RHOBTB1, RHOC, RHOU, RIDA, RIN2, RIN3, RIPK1, RIPK2, RIPOR2, RNF103, RNF19B, RNF213, RNFT1, ROBO2, RP9, RPL22L1, RRBP1, RRM2, RSAD2, RTN4R, RWDD3, RXFP1, S100A6, S100A9, SAMD12, SAMD9L, SAMHD1, SAMSN1, SARAF, SAT1, SBNO2, SBSPON, SCD5, SCUBE1, SDC2, SDC4, SDHD, SEC61A1, SELE, SELENBP1, SEMA3D, SEMA3F, SEMA5A, SEMA6D, SEMA7A, SEPTIN11, SEPTIN2, SEPTIN8, SERPINB1, SERPINF2, SERPING1, SESN1, SFRP2, SFTPA1, SFTPA2, SFXN1, SGCB, SH2D1A, SH2D1B, SH3PXD2A, SHISA2, SHISA5, SLA, SLBP, SLC16A7, SLC1A6, SLC22A1, SLC24A4, SLC25A12, SLC25A25, SLC25A29, SLC2A1, SLC2A12, SLC2A3, SLC2A6, SLC40A1, SLC44A1, SLC44A5, SLC4A7, SLC66A1, SLC6A6, SLC7A3, SLC9A5, SMARCD2, SMCHD1, SMIM14, SMIM8, SMOC2, SMURF1, SNAP91, SNX10, SOCS1, SOCS3, SOD3, SOWAHC, SOX17, SPATS2L, SPECC1, SPHK1, SPI1, SPINK2, SPOPL, SPRED2, SRD5A2, SRGAP2, SRPK1, SSPN, ST3GAL5, ST3GAL6, ST8SIA4, STARD13, STARD3NL, STAT1, STAT3, STAT5B, STC2, STIL, STING1, STK17A, STK38, STMN1, STOM, STOML1, STOX2, STT3A, STX12, STX7, SUCNR1, SULF2, SYT11, SYT8, TAAR1, TACC2, TAP1, TAP2, TAPBP, TASL, TBC1D2B, TCEA2, TCF21, TCIRG1, TCTN2, TEK, TENT2, TENT5A, TENT5C, TESC, TGFBI, TGFBR3, TGM2, THEMIS2, TIFA, TIMD4, TIMP2, TIPE1, TKFC, TLL2, TLR1, TLR3, TLR7, TM4SF19, TMEM108, TMEM121, TMEM123, TMEM168, TMEM175, TMEM243, TMEM52, TMEM64, TMEM65, TMT1A, TMTC1, TMTC2, TMX4, TNFAIP3, TNFRSF11A, TNFRSF1A, TNFRSF6B, TNFSF10, TNFSF15, TNIP2, TNIP3, TOR1B, TP53INP1, TPH1, TPM1, TPPP, TRAFD1, TRANK1, TRIB2, TRIM14, TRIM2, TRIM25, TRIM68, TSHZ3, TSPAN14, TSPAN7, TUBD1, TUT4, TWSG1, TXNDC5, TXNDC9, TYMS, UAP1L1, UBE3C, UNG, UPF2, USP16, USP18, USP25, UTS2B, UVRAG, VAPA, VASH1, VAT1, VCAM1, VCAN, VCL, VDAC1, VEGFC, VEGFD, VMP1, VNN2, VOPP1, VPS54, VSTM4, VWC2, WAC, WDFY1, WDFY2, WDFY4, XCR1, YAP1, YEATS2, ZBTB49, ZC3HAV1, ZCCHC2, ZDHHC20, ZFAND2A, ZMIZ1, ZNF462, ZNF488, ZNFX1

Column: JVI.02828-14_zjv999090080sd2.xls-Bursa-Unnamed_5
Caption: Supplemental material
Genes (105): ABCA12, ACAP2, ADAMTS7, AIF1, AIF1L, ANXA2, AOAH, ASPG, CA5B, CALHM6, CALR, CCDC127, CCDC50, CCL19, CDCA8, CFD, CHGA, CHL1, CHTOP, CLDN3, COMTD1, COX11, COXFA4L3, CPA6, CR2, CSDE1, CXCL14, CYP1B1, CYP24A1, DIP2A, DLD, DSP, DST, EOGT, FABP1, FAS, FGF7, FGFR3, FOXK2, GMIP, GNG4, GOPC, GPR149, GRB2, GSN, H1-2, HCK, HNRNPA3, HNRNPM, IFITM3, IL1R1, JAM2, JCHAIN, KLHL7, KPNB1, KRT14, KRT5, LAMA5, LEFTY2, LGALS3, LMO4, LPAR6, MAP3K2, MAP4K4, MMP7, MYL4, NDUFA7, NDUFS1, NIPA1, NOAZFP, NOTCH1, NT5C2, OGDH, PA2G4, PCYOX1, PDLIM4, PEX1, PLA2G15, PLAC8, PLOD2, PML, PRR14L, PSCA, PTER, PTGR2, SHPK, SLC27A4, SLC6A6, SLC9A5, SOX8, SPTBN5, SRFBP1, STK38L, SYNPR, TMEM229B, TNFRSF1B, TOP1, TRAK1, TTC28, TWF2, XRCC3, ZBTB10, ZEB1, ZIK1, ZW10

Column: JVI.02828-14_zjv999090080sd2.xls-Spleen-Unnamed_5
Caption: Supplemental material
Genes (241): ABCF3, ACAP2, ADAM23, ADM, ADSL, ALDH1A3, ALG2, AMMECR1, ANKRD44, AOAH, ARL4A, ARMC1, ARMC9, ARSH, ART1, ATP7A, ATRX, BBX, BCAS1, BCL2A1, BHLHA15, BRAF, C6orf62, CA5B, CADM1, CALHM6, CALR, CAMK2D, CAMP, CAP1, CCDC127, CD226, CD244, CD3E, CD40LG, CD7, CD8B, CDCA8, CELF2, CETP, CFH, CNOT6, COL6A3, COL8A1, COMTD1, COXFA4L3, CPT1A, CPXM2, CREB3L2, CRTAM, CSK, CSNK1D, CSRNP1, CTSG, CYBC1, CYSLTR2, DENND2B, DEPDC5, DIP2A, DMD, DNAJB11, DPH1, DSTN, EMB, EOGT, EPC1, ETNK1, ETS1, EVI5, EVL, FAM120A, FIP1L1, FMNL1, FNBP1, FUCA2, G3BP2, GATA3, GDA, GDF9, GLCCI1, GLIPR1, GLIS2, GNA13, GNB4, GOPC, GPR149, GPR171, GPR174, GRIP2, GRK3, GZMM, HDC, HERC2, HERPUD1, HMGCR, HNRNPA3, HNRNPM, ID3, IFIT5, IGLL1, IKZF2, IL21R, IL2RB, IL7R, INPP5F, IRF2BP2, JAK1, JAM2, JCHAIN, KBTBD8, KIF1B, KIT, KLHL7, KMT5B, KPNB1, LEFTY2, LRRC8C, LTBP1, LUC7L2, LYG2, LYVE1, MACF1, MADD, MAGT1, MAN1A1, MAP3K1, MAP3K2, MAP4K4, MARCKS, MGAT5, MGAT5B, MLLT6, MPZL2, MRPS14, MSN, MTRR, MX1, MYLK, MZB1, NAA50, NACA, NARF, NCOA3, NDUFA7, NDUFS1, NEK6, NET1, NHLRC2, NIBAN1, NOTCH1, NOTCH2, NR4A3, NRXN1, NT5C2, NUDT7, NUP210, OASL, ODAD2, OLFML2B, OXCT1, P2RX7, P2RY8, PAPSS1, PCSK2, PDLIM1, PHYHD1, PIEZO2, PLA2G15, PLCXD1, PLEK, PML, PODXL, PPM1K, PRKCB, PRKCH, PRKD3, PRR14L, PTGR2, PTP4A1, PTPRC, RAPGEF3, RASA3, RBM25, RELCH, RERGL, RGS9, RIPOR2, RNF213, RXFP1, SAMD9L, SCIN, SEPTIN2, SH2D1A, SH2D1B, SHPK, SLC27A4, SLC30A7, SLC40A1, SLC6A6, SLC9A5, SMIM14, SOWAHC, SOX8, SPRED2, SRPK1, STARD4, STAT1, STK38, STK38L, STT3A, SVEP1, SYTL3, TBC1D14, TBC1D2B, TCF7, TENT2, THEMIS2, TMEM106B, TMEM123, TMEM135, TMTC1, TNFRSF1B, TNFSF13B, TNIP3, TOP1, TOR1B, TRAK1, TRMT6, TTYH3, TUT4, USP32, WBP1L, XCL1, XRCC3, ZAP70, ZBTB10, ZBTB33, ZCRB1, ZEB1, ZMYND11, ZNHIT3
